Paper: PMC7348219
Gene lists read by software from the paper's tables and supplementary files (Rummagene). Names were converted to human gene symbols, whatever the organism studied; row order is not kept.

Column: cjh-39-12-1010.nxml--基因名称
Caption: 1．EN-NK/T-NT组织中PI3K/AKT通路活化与PRDM1阳性表达：统计对照组、PRDM1阴性组和PRDM1阳性组中PI3K/AKT通路的平均得分，如散点图1所示，PI3K/AKT通路在PRDM1阳性组中得分明显高于对照组和PRDM1阴性组。对PI3K/AKT通路中基因表达进行分析，结果显示PRDM1阳性组中BRCA1、IL2RB、FASLG和CSF3R等10个基因的表达明显高于对照组，差异有统计学意义（P值均<0.05）（**表1**  PRDM1阳性表达组与对照组比较PI3K/AKT通路中差异最明显的10个基因列表IL-7BRCA1ITGA8IL-2RBFASLGCDK2COL27A1CSF3RKITLGIL-6
Genes (10): COL27A1 ITGA8 CDK2 CSF3R IL7 IL2RB FASLG KITLG BRCA1 IL6
